Paper: PMC8708923
Source: Rummagene, which extracts columns of genes from supplementary tables. Genes are given as human symbols even where the study used another organism, and not in the table's order.

Column: life-11-01430.nxml--Gene
Caption: UCH-L1, CYLD, BAG3 and glyceraldehyde 3-phosphate dehydrogenase (GAPDH) The primer sequences were shown in **Table 2**  Primer sequences and RT-qPCR product lengthMURF1MAFBXITCHCHIPMDM2USP19USP14A20UCH-L1CYLDBAG3GAPDH
Genes (10): TRIM63, ITCH, BAG3, CYLD, GAPDH, MDM2, TNFAIP3, USP19, USP14, STUB1
